Paper: PMC8045923
Source: Rummagene, which extracts columns of genes from supplementary tables. Genes are given as human symbols even where the study used another organism, and not in the table's order.

Column: ACN3-8-749-s001.docx-0-Cytokines_pg_ml; ACN3-8-749-s001.docx-1-Cytokines_pg_ml; ACN3-8-749-s001.docx-2-Cytokines_pg_ml; ACN3-8-749-s001.docx-3-Cytokines_pg_ml; ACN3-8-749-s001.docx-7-; and 2 more
Caption: Table S1. Cross‐sectional comparisons of CD4+ T‐cell subpopulations and cytokines between thymoma‐associated MC versus non‐MC GMG. Table S2. Cross‐sectional comparisons of CD4+ T‐cell subpopulations and cytokines between non‐thymoma‐associated MC versus non‐MC GMG. Table S3. Comparisons of immune biomarkers in thymoma‐associated versus non‐thymoma‐associated MC, and thymoma‐associated versus non‐thymoma‐associated non‐MC GMG patients. Table S4. Comparisons of immune biomarkers between MC patients and non‐MC GMG patients with immunosuppressants. Table S5. Paired comparisons between the immune biomarkers between healthy controls and that in MC cohort from crisis state, 1‐week/1‐month/2‐months/3‐months/6‐months off‐ventilation  Click here for additional data file
Genes (11): IL10 IL13 IL17A IL18 IL2 IL22 IL27 IL4 IL5 IL6 IL9
